Gene lists read by software from the paper's tables and supplementary files (Rummagene). Names were converted to human gene symbols, whatever the organism studied; row order is not kept.

Genes (8): RPS15, RPS16, RPS17, RPS18, RPS19, RPS26, RPS27, RPS28
Column: ANIE-65-e6117838-s001.docx-0-S3

Paper: PMC13703896
